Source: Rummagene, which extracts columns of genes from supplementary tables. Genes are given as human symbols even where the study used another organism, and not in the table's order.

Genes (12): CCR3, CD40, CD44, CD69, CD9, CEACAM6, CEACAM8, FCER2, FPR2, ICAM1, ITGB2, PTGDR2
Column: iid30002-0099.nxml--Molecule
Caption: dark with panels of fluorochrome-conjugated mouse monoclonal antibodies directed against the molecules listed in Table**3**  Eosinophilic surface markers and corresponding antibodiesCD9CD11bCD11cCD16CD18CD23CD40CD44CD49dCD54CD66bCD66cCD69CD193CD294FPR2

Paper: PMC4217552
